Paper: PMC8034568
Source: Rummagene, which extracts columns of genes from supplementary tables. Genes are given as human symbols even where the study used another organism, and not in the table's order.

Column: HEP4-5-661-s001.docx-2-Supporting_Table_S3_Top_100_differentially_expressed_genes_upon_TEAD4_overexpression_in_Huh7_cells
Caption: Immunohistochemistry (IHC) was performed as described.( 23 ) Details are presented in the **Supporting Information**  Supplementary Material  Click here for additional data file
Genes (98): ABCC2, ADM, AFAP1, AGR2, AKR1C1, AKR1C2, ATF7IP2, BAG3, CAPN2, CAVIN1, CCR4, CCSAP, CDA, CDH1, CHRM4, CNN1, COL1A1, COTL1, CP, CTSF, CXCL8, DHRS2, DLG4, DNAJA4, DNAJB1, DUSP6, EEF1A2, EMP3, ENO3, ENTPD5, FGB, FOSB, FOXA2, FRAT2, GADD45A, GATM, GBA3, GPX2, HBEGF, HLA-E, HMGCS2, HNF4A, HOXA5, HSPA1A, HSPA1B, HSPA6, IDI2, IER3, IFI6, IGDCC3, IGFBP2, IGFBP6, IL32, IL6R, ITLN2, JUP, KIF17, LGALS1, MAPK8IP2, MEIS3, MGARP, MRC1, MROH1, MTTP, MYCL, NEURL3, NEXN, NOTCH1, NPPB, OLFML2A, OSBP2, PDK4, PLAAT4, RAB3A, RASA4, RND1, RTN4RL2, S100P, SEMA4D, SERPINE1, SLC13A5, SLC25A25, SLC7A5, SOD3, SULT1E1, SYPL2, TEAD4, TNNT1, TP53INP2, TRPM2, TSPAN15, TUBA1A, TUBA4A, TUBB3, UNC13D, VGF, WNT11, ZFAND2A
